Paper: PMC12125314
Gene lists read by software from the paper's tables and supplementary files (Rummagene). Names were converted to human gene symbols, whatever the organism studied; row order is not kept.

Column: 41598_2025_3830_MOESM1_ESM.pdf-4-antigen
Genes (10): CDH1, ENPEP, HLA-G, NR2F2, PAGE4, PGF, SDC1, TFAP2A, TFAP2C, VGLL1
